Gene lists read by software from the paper's tables and supplementary files (Rummagene). Names were converted to human gene symbols, whatever the organism studied; row order is not kept.

Genes (10): BRCA1, BRCA2, CCNE1, CDH1, CSMD1, FBXW7, MYC, PIK3CA, RB1, TP53
Column: 12967_2020_Article_2502.nxml--Unnamed_0
Caption: of several cancer driver genes in African American and White breast cancer patients (Table **1**)  Frequency of tumor driver gene alterations in Black/African American and White breast cancer patientsMutation, %TP53BRCA1BRCA2PIK3CAFBXW7CDH1Deletion, %CSMD1RB1Amplification, %MYCCCNE1

Genes (12): A2ML1, A4GALT, AADAT, AAK1, AAMP, AASS, ABAT, ABCA6, ABCB8, ACAP1, ACAP2, ADAM12
Column: 12967_2020_2502_MOESM1_ESM.xlsx-Table_S2-Unnamed_3
Caption: breast cancers, we have performed the differential expression (DE) analysis for a total of **1**  Additional file 1: Table S1. Differential gene expression analysis. Table S2. Modules of co-expressed genes identified with the Weighted Gene Co-expression Network Analysis (WGCNA). Table S3. Gene module pathway overrepresentation analysis. Table S4. Breast cancer patient survival analysis for genes upregulated in African American patients as compared to White patients. Table S5. Univariate COX regression survival analysis for TNBC Balck/African American patients. Table S6. Multivariate COX regression survival analysis for TNBC Balck/African American patients. Table S7. Analysis of genomic alterations of MKK3. Table S8. Genomic status of MKK3 (MAP2K3 gene) and p38 (MAPK14 gene) in BRCA patients and associated clinical data. Table S9. Correlation between MKK3 overexpression and breast cancer patient survival. Table S10. MKK3 gene set enrichment analysis using the MSigDB cancer Hallmark sets. Table S11. MKK3 gene set enrichment analysis for MYC-regulated gene sets. Table S12. Pathway overrepresentation analysis for MYC-dependent genes enriched in TNBC patients with overexpressed MKK3

Genes (12): AANAT, AARSD1, AASDHPPT, ABCA12, ABCA8, ABCB5, ABCC10, ABTB2, ACOT8, ACOXL, ADAM10, ADAM23
Column: 12967_2020_2502_MOESM1_ESM.xlsx-Table_S2-Unnamed_4

Genes (11): ABCA1, ABCA9, ABCC8, ABCD1, ABTB1, ACOT9, ACSM5, ADA, ADAMTS12, ADAT1, ADAT3
Column: 12967_2020_2502_MOESM1_ESM.xlsx-Table_S2-Unnamed_5

Genes (11): ABCA7, ABCB1, ABCG1, ACD, ACOT7, ACTL8, ADAMDEC1, ADAMTS18, ADAMTS2, ADNP, AGTRAP
Column: 12967_2020_2502_MOESM1_ESM.xlsx-Table_S2-Unnamed_6

Genes (12): ABCB6, ABCC9, ABCD3, ABHD12B, ACRV1, ADAM15, ADAMTS5, ADAMTSL1, ADRM1, AFF4, AGAP2, AIP
Column: 12967_2020_2502_MOESM1_ESM.xlsx-Table_S2-Unnamed_7

Genes (12): ABCB9, ABCG2, ABHD13, ABLIM3, ACTR3B, ADAMTSL4, ADCY5, AGAP3, AHCYL2, AK1, AKAP12, AMPD2
Column: 12967_2020_2502_MOESM1_ESM.xlsx-Table_S2-Unnamed_8

Genes (12): ABCF1, ABHD2, ABI3BP, ACACB, ADM2, AGPAT2, AHSA1, AK5, AKAP10, AKT1S1, ANGPTL2, ANGPTL6
Column: 12967_2020_2502_MOESM1_ESM.xlsx-Table_S2-Unnamed_9

Genes (12): ABHD11, ABLIM1, ACADSB, ADH1A, AIF1L, AIMP2, AKAP11, ALDH16A1, ALDH1A1, ALS2CL, ANTXR1, APOBEC3A
Column: 12967_2020_2502_MOESM1_ESM.xlsx-Table_S2-Unnamed_10

Genes (12): ABHD8, ACER2, ACMSD, ADH1B, AK2, AKAP8L, ALKBH4, AMD1, AMPH, ANTXR2, APOBEC3F, PALM2AKAP2
Column: 12967_2020_2502_MOESM1_ESM.xlsx-Table_S2-Unnamed_11

Genes (12): ABT1, ACER3, ACOT4, ADIPOQ, AKAP9, AKR1E2, ALKBH2, ALKBH6, AMN, ANGPT2, APOC1, ASPN
Column: 12967_2020_2502_MOESM1_ESM.xlsx-Table_S2-Unnamed_12

Genes (12): ACADS, ACO1, ACOX2, ALG3, ALKBH7, ALMS1, AMOTL1, ANAPC11, ANGPT4, ANKLE1, APOE, BHMT2
Column: 12967_2020_2502_MOESM1_ESM.xlsx-Table_S2-Unnamed_13

Genes (12): ACADVL, ACSM1, ADAM22, AMDHD2, AMY1A, ANGPTL1, ANKIB1, ANKRD13D, ANP32B, AOX1, ARHGAP27, BNC2
Column: 12967_2020_2502_MOESM1_ESM.xlsx-Table_S2-Unnamed_14

Genes (12): ACAP3, ADCYAP1R1, ANK2, ANKRD12, ANKRD39, ANKRD45, ANKS3, APOBEC3B, APOL4, ARHGAP4, IHO1, MAPDA
Column: 12967_2020_2502_MOESM1_ESM.xlsx-Table_S2-Unnamed_15

Genes (12): ACBD6, ADAMTS15, AFF1, ANKRD17, ANKRD54, ANKS6, AOC3, AP2S1, ARHGAP26, ARHGEF1, ARID3C, CCDC80
Column: 12967_2020_2502_MOESM1_ESM.xlsx-Table_S2-Unnamed_16

Genes (12): ACSF3, ADCY1, AFTPH, ANKRD26, AP1S1, APBA2, APRT, AQP1, ARHGAP31, ARPC1B, ASF1B, CDH11
Column: 12967_2020_2502_MOESM1_ESM.xlsx-Table_S2-Unnamed_17

Genes (11): ACYP1, ADCY9, AGGF1, ARF5, ARHGAP20, ARHGAP22, ARHGDIA, ARRDC2, ARRDC4, ATOH7, CFH
Column: 12967_2020_2502_MOESM1_ESM.xlsx-Table_S2-Unnamed_18

Genes (12): ACYP2, AFF3, AGL, ANO6, ARFGAP1, ARHGAP24, ARHGEF4, ARL16, ARRDC5, ASXL3, AURKA, CHSY3
Column: 12967_2020_2502_MOESM1_ESM.xlsx-Table_S2-Unnamed_19

Genes (12): ADAD2, AGPS, AGR2, APAF1, ARFRP1, ARHGAP28, ARL9, ARMC6, ATP1A2, AURKB, B3GAT1, CNIH3
Column: 12967_2020_2502_MOESM1_ESM.xlsx-Table_S2-Unnamed_20

Genes (12): ADAM11, AGR3, AHCYL1, APC, ARHGAP6, ARL2, ART3, ASL, B4GALNT1, BATF3, C1QTNF3, CNRIP1
Column: 12967_2020_2502_MOESM1_ESM.xlsx-Table_S2-Unnamed_21

Genes (12): ADAMTS13, AGTR1, AHNAK, APOOL, ARL15, ARL6IP4, ASNS, ASPSCR1, BAK1, BIN1, CALCR, CNTN1
Column: 12967_2020_2502_MOESM1_ESM.xlsx-Table_S2-Unnamed_22

Genes (12): ADAT2, AHR, AK7, APPL1, ARMC5, ASPA, ASS1, ATAD3A, BIRC5, BTN1A1, CASQ2, COL12A1
Column: 12967_2020_2502_MOESM1_ESM.xlsx-Table_S2-Unnamed_23

Genes (12): ADCK5, AKAP5, AKR7A3, AQR, ATAD3B, ATG4B, ATP6V1C2, ATP8B2, BSND, BTNL8, CBLN1, COL15A1
Column: 12967_2020_2502_MOESM1_ESM.xlsx-Table_S2-Unnamed_24

Genes (12): AEN, AKAP6, ALCAM, ARFGEF2, ATG4D, ATP6V0B, AVEN, BACE1, BUB1, C1QA, CBLN4, COL3A1
Column: 12967_2020_2502_MOESM1_ESM.xlsx-Table_S2-Unnamed_25

Genes (12): AGAP4, ALDH6A1, AMACR, ARHGAP12, ATP6V1F, AUP1, B3GNT4, BMX, CAPN3, CBS, CCBE1, COL5A2
Column: 12967_2020_2502_MOESM1_ESM.xlsx-Table_S2-Unnamed_26

Genes (12): AGAP6, ALG10, ANKRA2, ARHGAP5, AURKAIP1, B3GALT6, B3GNT7, C1QTNF7, CARD9, CBX2, CCKAR, COL6A3
Column: 12967_2020_2502_MOESM1_ESM.xlsx-Table_S2-Unnamed_27

Genes (12): AGER, ALG10B, ANKRD29, ARHGEF12, B3GAT3, B4GALT2, C6, CARNS1, CC2D1B, CES1, COL8A1, QTGAL
Column: 12967_2020_2502_MOESM1_ESM.xlsx-Table_S2-Unnamed_28

Genes (12): AGRN, ALKBH8, ANKRD30A, ARID4A, B4GALT7, BAIAP2L2, BCS1L, C7, CCDC150, CCDC88B, CLDN19, CORIN
Column: 12967_2020_2502_MOESM1_ESM.xlsx-Table_S2-Unnamed_29

Genes (12): AIFM2, AMIGO2, ANKRD30B, ARID4B, BAD, BARX1, BGLAP, CACNA1C, CCDC18, CCL17, CLIC5, CRISPLD2
Column: 12967_2020_2502_MOESM1_ESM.xlsx-Table_S2-Unnamed_30

Genes (12): AMIGO3, ANKHD1, ANKRD42, ARL13B, BANF1, BCL11A, BOLA1, CALCRL, CCK, CCL18, CNTN3, CXCL12
Column: 12967_2020_2502_MOESM1_ESM.xlsx-Table_S2-Unnamed_31

Genes (12): AMT, ANKHD1-EIF4EBP3, ANO3, ARL5B, BAX, BCL2L12, BOLA3, CAV1, CCL25, CCL7, COL13A1, DAB2
Column: 12967_2020_2502_MOESM1_ESM.xlsx-Table_S2-Unnamed_32

Genes (12): AMY2B, ANKRD31, AP2B1, ASCC3, BBC3, BID, CC2D1A, CCL14, CCL4L2, CCNA2, COLEC12, DACT1
Column: 12967_2020_2502_MOESM1_ESM.xlsx-Table_S2-Unnamed_33

Genes (12): ANAPC2, ANKRD44, APBB2, ASH1L, BCAP31, BTG3, CCDC107, CCNB1, CD14, CD36, CPA3, DCN
Column: 12967_2020_2502_MOESM1_ESM.xlsx-Table_S2-Unnamed_34

Genes (12): ANKRD13B, ANKRD50, APH1B, ASXL2, BCL7C, BYSL, CCNB2, CD19, CD93, CPE, DIO2, YJU2B
Column: 12967_2020_2502_MOESM1_ESM.xlsx-Table_S2-Unnamed_35

Genes (12): ANKRD16, ANKS1B, APOF, ATE1, BLOC1S1, C1QL2, CCDC137, CCNE1, CD300C, CDH13, CST2, DPP4
Column: 12967_2020_2502_MOESM1_ESM.xlsx-Table_S2-Unnamed_36

Genes (12): ANKRD23, ANO5, APPL2, ATF2, BOLA2, C1QL4, CCDC28B, CCNF, CD38, CDH5, CX3CR1, ECM2
Column: 12967_2020_2502_MOESM1_ESM.xlsx-Table_S2-Unnamed_37

Genes (12): ANKRD9, AP1AR, AR, ATF6, BRF1, C2CD4D, CD320, CD6, CDC123, CDH6, CXCR2, EDNRA
Column: 12967_2020_2502_MOESM1_ESM.xlsx-Table_S2-Unnamed_38

Genes (12): ANKZF1, AP3B1, ARHGEF38, ATF7, BRMS1, CAGE1, CD72, CDC20, CDK10, CDK15, CYSLTR1, EMILIN1
Column: 12967_2020_2502_MOESM1_ESM.xlsx-Table_S2-Unnamed_39

Genes (12): ANO9, APPBP2, ARL1, ATF7IP, BSG, CALCB, CD7, CDC25A, CDK11B, CDO1, CYSLTR2, ETV1
Column: 12967_2020_2502_MOESM1_ESM.xlsx-Table_S2-Unnamed_40

Genes (11): ARCN1, ARSD, ATM, BTBD2, CALML5, CD79A, CDC25B, CENPT, CFI, DGKI, EVC
Column: 12967_2020_2502_MOESM1_ESM.xlsx-Table_S2-Unnamed_41

Genes (12): APBA3, ARFGEF1, ARSG, ATP13A3, BUD31, CAMKV, CD79B, CDC25C, CFDP1, CHL1, DLG2, F13A1
Column: 12967_2020_2502_MOESM1_ESM.xlsx-Table_S2-Unnamed_42

Genes (12): APBB3, ARFIP1, ASPH, ATP2A2, CBR1, CCDC12, CDC45, CEACAM3, CFL1, CLDN11, DOCK10, FAP
Column: 12967_2020_2502_MOESM1_ESM.xlsx-Table_S2-Unnamed_43

Genes (12): APEX2, ARHGAP18, ASTN2, ATP7A, CCDC124, CCDC86, CDC6, CEBPE, CHCHD10, COL14A1, DOCK11, FAT3
Column: 12967_2020_2502_MOESM1_ESM.xlsx-Table_S2-Unnamed_44

Genes (12): AQP8, ARHGAP29, ATP6V1G2, ATRN, CCDC22, CCL20, CDC7, CEND1, CHMP1A, CORO2B, DPYD, FAT4
Column: 12967_2020_2502_MOESM1_ESM.xlsx-Table_S2-Unnamed_45

Genes (12): ARHGAP32, ARHGAP33, ATP7B, ATRX, CCDC61, CCT3, CDCA3, CFP, CLN6, CYP2U1, DSEL, FBN1
Column: 12967_2020_2502_MOESM1_ESM.xlsx-Table_S2-Unnamed_46

Genes (12): ARHGAP39, ARHGAP42, ATP8B1, ATXN1L, CCDC85B, CD164L2, CDCA4, CHFR, CLTA, CYTL1, DUSP6, FGF14
Column: 12967_2020_2502_MOESM1_ESM.xlsx-Table_S2-Unnamed_47

Genes (12): ARHGAP8, ARHGEF6, ATRNL1, ATXN7, CCDC9, CDC42EP1, CDCA5, CNFN, COL4A3, DBX2, EGR3, FILIP1L
Column: 12967_2020_2502_MOESM1_ESM.xlsx-Table_S2-Unnamed_48

Genes (11): ARHGEF19, ARID2, AVL9, BBS1, CCM2, CDCA7, CDH3, CNPY3, DKK2, ENC1, FKBP14
Column: 12967_2020_2502_MOESM1_ESM.xlsx-Table_S2-Unnamed_49

Genes (12): ARID5B, ARPC5L, AVPR1A, BBS4, CCS, CDCA7L, CDK2AP1, COLEC11, COMT, DMGDH, ENTPD3, FLRT2
Column: 12967_2020_2502_MOESM1_ESM.xlsx-Table_S2-Unnamed_50

Genes (12): ARL10, ARRDC1, BAG4, BCAS1, CDC34, CDCA8, CDK4, COQ9, CORO1A, DOK6, EPHA3, FSTL1
Column: 12967_2020_2502_MOESM1_ESM.xlsx-Table_S2-Unnamed_51

Genes (11): ARL17A, ARSA, BCL2, CDC37, CDK16, CDKN2A, CORT, CSK, EBF1, EVI2A, GAS7
Column: 12967_2020_2502_MOESM1_ESM.xlsx-Table_S2-Unnamed_52

Genes (12): ARNT2, ARVCF, BARD1, BHLHA15, CDK18, CDK5, CEACAM19, COX17, CTLA4, EBF2, FAM131B, GLT8D2
Column: 12967_2020_2502_MOESM1_ESM.xlsx-Table_S2-Unnamed_53

Genes (12): ARPP19, ASGR1, BAZ2A, BHLHE40, CDK1, CEBPB, CEMP1, COX6B1, CTRL, EBF3, GPX8, NALF1
Column: 12967_2020_2502_MOESM1_ESM.xlsx-Table_S2-Unnamed_54

Genes (12): ARRDC3, ASIP, BAZ2B, BMP4, CDKN2C, CENPB, CHAC1, COX7A2, CYBA, EDNRB, FMOD, GREM1
Column: 12967_2020_2502_MOESM1_ESM.xlsx-Table_S2-Unnamed_55

Genes (12): ASAH1, ASMTL, BBS10, BMPR1B, CDKN2D, CHCHD1, CHODL, COX7B, CYP2D6, EMCN, FRZB, GXYLT2
Column: 12967_2020_2502_MOESM1_ESM.xlsx-Table_S2-Unnamed_56

Genes (12): ASAH2, ASPHD1, BBX, BSN, CDKN3, CHCHD2, CHRM1, CPSF4, CYTH1, EPAS1, GABRB2, HEG1
Column: 12967_2020_2502_MOESM1_ESM.xlsx-Table_S2-Unnamed_57

Genes (12): ATF4, ATG2B, BCLAF1, BTD, CDT1, CHCHD5, CHST2, CRELD2, DEF6, ERG, GALNT5, HMCN1
Column: 12967_2020_2502_MOESM1_ESM.xlsx-Table_S2-Unnamed_58

Genes (12): ATG16L2, ATL3, BCOR, BTG2, CDX2, CHCHD6, CIB2, CRYGS, DERL3, F2R, GAPT, IGF2
Column: 12967_2020_2502_MOESM1_ESM.xlsx-Table_S2-Unnamed_59

Genes (12): ATG9B, ATP10D, BDP1, BTRC, CENPA, CHMP6, CLPTM1L, CSNK2B, DLGAP3, F2RL2, GDF3, ISM1
Column: 12967_2020_2502_MOESM1_ESM.xlsx-Table_S2-Unnamed_60

Genes (12): ATP1B1, ATP2A1, BICC1, C4A, CENPM, CLPP, CMTM7, CTU1, DOK3, FAM124B, GIMAP6, ITGA1
Column: 12967_2020_2502_MOESM1_ESM.xlsx-Table_S2-Unnamed_61

Genes (12): ATP2B1, ATP6V1E2, BIRC6, CA12, CENPN, CLTB, CNGB1, CTU2, DPEP2, FAM13C, GIMAP8, ITGBL1
Column: 12967_2020_2502_MOESM1_ESM.xlsx-Table_S2-Unnamed_62

Genes (12): ATP2B4, ATXN7L2, BMP2K, CAB39L, CENPW, COL11A2, COMMD4, CTXN1, DUSP2, FAM180A, GJA1, JAM3
Column: 12967_2020_2502_MOESM1_ESM.xlsx-Table_S2-Unnamed_63

Genes (12): ATXN1, AVPI1, BMPR1A, CABP4, CEP55, COL9A3, COMTD1, CUTA, EAF2, FGD5, GNG12, KERA
Column: 12967_2020_2502_MOESM1_ESM.xlsx-Table_S2-Unnamed_64

Genes (12): AXIN1, AXIN2, BMPR2, CACNA1D, CEP72, COPE, COTL1, DAZAP1, ECEL1, FHL5, GNG2, KLHL4
Column: 12967_2020_2502_MOESM1_ESM.xlsx-Table_S2-Unnamed_65

Genes (12): B3GALT2, B3GALT4, BPTF, CACNA2D2, CHAF1A, CORO1B, CPNE2, DDAH2, EFHD2, FLT1, GPAM, KLK4
Column: 12967_2020_2502_MOESM1_ESM.xlsx-Table_S2-Unnamed_66

Genes (12): B3GALT5, B4GALNT4, BRWD3, CADM2, CHAF1B, COX4I1, CRABP1, DDIT3, EHBP1L1, FOXO1, GPR141, LAMA2
Column: 12967_2020_2502_MOESM1_ESM.xlsx-Table_S2-Unnamed_67

Genes (12): BACH1, BAIAP2, BTAF1, CAPN13, CHEK1, COX5B, CRTC2, DDT, EHD1, FREM1, GPR34, LAMA4
Column: 12967_2020_2502_MOESM1_ESM.xlsx-Table_S2-Unnamed_68

Genes (12): BANP, BBS12, BTBD7, CAPN8, CHEK2, COX6A1, CSRP2, DDX28, EMILIN2, FZD4, GPR88, LAYN
Column: 12967_2020_2502_MOESM1_ESM.xlsx-Table_S2-Unnamed_69

Genes (12): BATF, BBS9, BTBD8, CAPS2, CHMP4C, COX8A, CSTB, DDX49, EMP3, GEM, HHEX, LOX
Column: 12967_2020_2502_MOESM1_ESM.xlsx-Table_S2-Unnamed_70

Genes (12): BCAR1, CACNA2D1, CKS1B, CUEDC2, CXCL1, DDX51, DNAI7, EPHB6, GIPC2, GPRASP3, HOXA5, LPAR4
Column: 12967_2020_2502_MOESM1_ESM.xlsx-Table_S2-Unnamed_71

Genes (11): BFSP2, BLZF1, CAPN7, CKS2, DAPK3, DCPS, DEDD2, ESPNL, GPR21, HOXA6, LRCH2
Column: 12967_2020_2502_MOESM1_ESM.xlsx-Table_S2-Unnamed_72

Genes (11): BMI1, BOP1, CAPRIN1, CCDC110, CLDN6, DBNL, DGUOK, ESR2, GPR85, HOXA7, LRP1
Column: 12967_2020_2502_MOESM1_ESM.xlsx-Table_S2-Unnamed_73

Genes (12): BNIP3L, BRI3, CASP8AP2, CCDC122, DBF4B, DCTN3, DHODH, DLL3, ETV7, GUCY1A2, HOXA9, LRRC32
Column: 12967_2020_2502_MOESM1_ESM.xlsx-Table_S2-Unnamed_74

Genes (12): BRSK1, BRWD1, CBL, CCDC125, DBN1, DCXR, DLX5, DRG2, FAM153A, GULP1, HPGDS, LTBP2
Column: 12967_2020_2502_MOESM1_ESM.xlsx-Table_S2-Unnamed_75

Genes (12): BTBD16, CCDC121, CCDC146, CIBAR2, DDN, DDRGK1, DLX6, DUS1L, HGF, HSPB6, LUM, POPDC1
Column: 12967_2020_2502_MOESM1_ESM.xlsx-Table_S2-Unnamed_76

Genes (12): C1QTNF4, C5, CCDC144A, CCDC148, DDTL, DDX11, DMRT1, DVL1, FCAMR, HOXD8, HTR2A, MAP1A
Column: 12967_2020_2502_MOESM1_ESM.xlsx-Table_S2-Unnamed_77

Genes (12): C2CD4C, CA5B, CCDC160, CCNI, DDX54, DEPDC1B, DMRTA2, EBNA1BP2, FERMT3, HTR2B, IGFBP5, MICAL2
Column: 12967_2020_2502_MOESM1_ESM.xlsx-Table_S2-Unnamed_78

Genes (11): C8G, CACHD1, CCDC30, CCNT1, DECR2, DNER, EDC4, FES, IGF1, IL33R, IRAG1
Column: 12967_2020_2502_MOESM1_ESM.xlsx-Table_S2-Unnamed_79

Genes (12): CABP7, CADPS2, CCNT2, DGCR6, DHCR7, DPH2, DRC11, DRC2, EGFL7, FFAR3, IL33, MSRB3
Column: 12967_2020_2502_MOESM1_ESM.xlsx-Table_S2-Unnamed_80

Genes (12): CALML6, CANX, CCNG2, CD2AP, DGCR6L, DHDH, DTD1, EIF3B, FKBP11, INMT, IRAK3, MXRA5
Column: 12967_2020_2502_MOESM1_ESM.xlsx-Table_S2-Unnamed_81

Genes (11): CAPG, CDC27, DIRAS1, DMAP1, DUOXA2, EIF3K, FLT3LG, GOLM2, ITGA4, JAM2, NAP1L3
Column: 12967_2020_2502_MOESM1_ESM.xlsx-Table_S2-Unnamed_82

Genes (12): CAPN10, CASD1, CDKL5, CDYL2, DMRTA1, DNAJB2, DUSP12, EIF6, FLVCR2, ITM2B, KCNA6, NEGR1
Column: 12967_2020_2502_MOESM1_ESM.xlsx-Table_S2-Unnamed_83

Genes (12): CAPN12, CAST, CEACAM5, CEP170, DNAH17, DNAJC17, DUSP9, ELMO3, FOLR3, KAT2B, KCNS2, NID1
Column: 12967_2020_2502_MOESM1_ESM.xlsx-Table_S2-Unnamed_84

Genes (12): CAPS, CBX5, CELSR1, CEP350, DNAJB11, DNLZ, ECE2, EMG1, FTL, KCNJ2, KCTD16, NID2
Column: 12967_2020_2502_MOESM1_ESM.xlsx-Table_S2-Unnamed_85

Genes (11): CARD14, CC2D2A, CEP97, CFHR3, DOHH, EIF5A, ERI3, FUT7, KCTD12, KDR, NR2F1
Column: 12967_2020_2502_MOESM1_ESM.xlsx-Table_S2-Unnamed_86

Genes (12): CARM1, CCDC126, CHAD, CHD6, DNMT3A, DPM2, EIF5AL1, ESRRA, FXYD2, KL, KLF9, NUAK1
Column: 12967_2020_2502_MOESM1_ESM.xlsx-Table_S2-Unnamed_87

Genes (12): CBR3, CCDC15, CHD9, CHN2, DNMT3B, DPM3, EN1, EXD3, FXYD7, KLHL3, LDB2, OGN
Column: 12967_2020_2502_MOESM1_ESM.xlsx-Table_S2-Unnamed_88

Genes (12): CCDC158, CHM, CHRD, DOCK3, DRAP1, ENO1, EXOSC5, GBGT1, LILRA1, LIMS3, OLFML1, ZNG1F
Column: 12967_2020_2502_MOESM1_ESM.xlsx-Table_S2-Unnamed_89

Genes (12): CBX8, CCDC39, CISH, CLCN3, DONSON, DTYMK, EPHA2, EXOSC7, GH1, LPAR1, LRRC4C, OMD
Column: 12967_2020_2502_MOESM1_ESM.xlsx-Table_S2-Unnamed_90

Genes (12): CCDC102A, CCDC85A, CLGN, CLOCK, DSCC1, DUSP23, EPHB3, F12, GHRL, LRFN5, LRRK2, PALLD
Column: 12967_2020_2502_MOESM1_ESM.xlsx-Table_S2-Unnamed_91

Genes (11): CCDC154, CCDC91, CLIC6, CMTM1, E4F1, FABP5, FAM110A, GMIP, LRRC70, LUZP2, PCDH18
Column: 12967_2020_2502_MOESM1_ESM.xlsx-Table_S2-Unnamed_92

Genes (12): CCDC17, CCNG1, CLSTN2, CNTF, DVL2, ECSIT, FABP7, FAM89B, GNB3, LRRN3, MAN1C1, PCDH7
Column: 12967_2020_2502_MOESM1_ESM.xlsx-Table_S2-Unnamed_93

Genes (12): CCDC57, CCPG1, CMBL, COG6, E2F1, EDF1, FAHD2A, FARSA, GPR150, LRRN4CL, MAP1B, PCSK5
Column: 12967_2020_2502_MOESM1_ESM.xlsx-Table_S2-Unnamed_94

Genes (12): CCDC78, CD164, CMYA5, COPB1, E2F2, EEFSEC, FAM131C, FBL, GPR25, MAB21L1, MCTP1, PDGFC
Column: 12967_2020_2502_MOESM1_ESM.xlsx-Table_S2-Unnamed_95

Genes (12): CD302, CENATAC, CNR1, CPSF2, EIF3G, EME1, ENTREP3, FBXO44, GRK6, MAMDC2, MEF2C, PDGFRA
Column: 12967_2020_2502_MOESM1_ESM.xlsx-Table_S2-Unnamed_96

Genes (12): CCHCR1, CD46, CNTNAP2, CREB1, ELOF1, ESPL1, FBN3, FKBPL, GZMM, MDGA1, MS4A2, PDGFRB
Column: 12967_2020_2502_MOESM1_ESM.xlsx-Table_S2-Unnamed_97

Genes (12): CCL3L1, CDC14A, COL27A1, CREBBP, EMD, EXO1, FDPS, GALK1, HAAO, MECOM, MSR1, PELI2
Column: 12967_2020_2502_MOESM1_ESM.xlsx-Table_S2-Unnamed_98

Genes (10): CCNL2, CDC14B, COL4A5, CRK, ENDOG, EZH2, FGFBP1, MITF, MYOM1, PLN
Column: 12967_2020_2502_MOESM1_ESM.xlsx-Table_S2-Unnamed_99

Genes (12): CCR10, CDH7, COL4A6, CSNK1G1, EPN1, FAM171A2, FGFBP2, GCAT, HK3, MME, NAP1L2, PODN
Column: 12967_2020_2502_MOESM1_ESM.xlsx-Table_S2-Unnamed_100

Genes (12): CD99, CDH8, COMMD10, CTDSPL2, ETFB, FLAD1, GNB1L, HLA-A, MMP16, NECAB1, POSTN, RUMY2
Column: 12967_2020_2502_MOESM1_ESM.xlsx-Table_S2-Unnamed_101

Genes (12): CDC42EP5, CDK14, CORO2A, CTNND1, ETV2, FOSL1, GPS1, HLA-B, MMRN1, NEFH, PRKD1, RUMY4
Column: 12967_2020_2502_MOESM1_ESM.xlsx-Table_S2-Unnamed_102

Genes (12): CDH15, CDK17, CPA6, CYB5R5, FAM3A, FOXD1, GPS2, HLA-C, MMRN2, NLRP12, PTPRD, SACK1D
Column: 12967_2020_2502_MOESM1_ESM.xlsx-Table_S2-Unnamed_103

Genes (12): CDH24, CDON, CPB1, DAAM1, FAM50A, FANCA, FSCN1, HDAC10, HLA-DOB, MYCT1, NTRK2, RASGRF2
Column: 12967_2020_2502_MOESM1_ESM.xlsx-Table_S2-Unnamed_104

Genes (11): CDHR5, CDS1, CPEB2, DCAF17, FANCE, FSD1, HES4, MYH11, NTRK3, RBMS3, TSLIG3C
Column: 12967_2020_2502_MOESM1_ESM.xlsx-Table_S2-Unnamed_105

Genes (12): CDK11A, CEP120, CREB3L1, DCP1A, FANCG, FASTK, FXYD5, HGS, HLA-E, MYOCD, OR2L13, RCAN2
Column: 12967_2020_2502_MOESM1_ESM.xlsx-Table_S2-Unnamed_106

Genes (12): CDK3, CEP290, CREBL2, DCUN1D1, FAU, FBXW10, FXYD6, HLA-F, HMBS, NEXN, P2RY12, RECK
Column: 12967_2020_2502_MOESM1_ESM.xlsx-Table_S2-Unnamed_107

Genes (12): CDK5RAP3, CGNL1, CROT, DDI2, FBXL15, FEN1, FZD9, HLA-G, HOMER3, NR2F2, P2RY13, RFTN2
Column: 12967_2020_2502_MOESM1_ESM.xlsx-Table_S2-Unnamed_108

Genes (12): CEBPD, CHD1, CST9, DDR2, FBXO24, FGD1, GABBR2, HFE, HOOK2, NR5A2, P2RY14, RGS4
Column: 12967_2020_2502_MOESM1_ESM.xlsx-Table_S2-Unnamed_109

Genes (10): CEL, CHIC1, DDX21, FBXW5, FGF17, GAL, HS1BP3, NTNG2, PAMR1, RIN2
Column: 12967_2020_2502_MOESM1_ESM.xlsx-Table_S2-Unnamed_110

Genes (12): CELF6, CHRM4, CTDSPL, DDX6, FBXW9, FOXD3, GAPDH, HMOX1, HSPB1, PABPC5, PIK3CG, RUNX1T1
Column: 12967_2020_2502_MOESM1_ESM.xlsx-Table_S2-Unnamed_111

Genes (11): CGREF1, CHRNA6, CYB5A, DENND1B, FDXR, FOXK2, GAR1, IDH3B, PARVA, PLEKHH2, SCG2
Column: 12967_2020_2502_MOESM1_ESM.xlsx-Table_S2-Unnamed_112

Genes (12): CHADL, CHST15, CYBRD1, DENND4A, FIS1, FOXM1, GATA6, ICAM2, IER5L, PCK1, PLXDC2, SEMA3D
Column: 12967_2020_2502_MOESM1_ESM.xlsx-Table_S2-Unnamed_113

Genes (12): CHKB, CLASP2, CYP2A6, DENND4C, FKBP2, FOXP4, GFRA3, ICAM3, IFI27L1, PDE10A, PM20D1, SEMA5A
Column: 12967_2020_2502_MOESM1_ESM.xlsx-Table_S2-Unnamed_114

Genes (11): CLDN12, CYP2A7, DHX33, FKBP8, FRMD8, GJB3, ICAM4, IKBKG, PDE1A, PRCP, SFRP2
Column: 12967_2020_2502_MOESM1_ESM.xlsx-Table_S2-Unnamed_115

Genes (12): CHPF, CLN5, CYP2B6, DICER1, FLYWCH1, FTCD, GJB4, HACL2, IDO2, PDE2A, PRICKLE2, SFRP4
Column: 12967_2020_2502_MOESM1_ESM.xlsx-Table_S2-Unnamed_116

Genes (12): CHRNA10, CLTC, CYP4B1, DIP2B, FPGS, FUT5, GJB5, IFFO1, IMP4, PDE4D, PRKACB, SGCD
Column: 12967_2020_2502_MOESM1_ESM.xlsx-Table_S2-Unnamed_117

Genes (12): CHST12, CLUL1, CYP4X1, DMXL2, FZR1, GCSH, GJB6, IFI27, INTS1, PDGFD, PRSS23, SLC24A2
Column: 12967_2020_2502_MOESM1_ESM.xlsx-Table_S2-Unnamed_118

Genes (12): CHST5, CNNM4, CYP4Z1, DNAJB14, GADD45GIP1, GDPD5, GLIPR2, IFI30, KATNB1, PDK4, PRSS35, SLC38A4
Column: 12967_2020_2502_MOESM1_ESM.xlsx-Table_S2-Unnamed_119

Genes (11): CHTF18, CNOT6L, DNAJC13, GCDH, GGA3, GNA15, IFI44, KIF22, PDZRN4, PRUNE2, SLIT3
Column: 12967_2020_2502_MOESM1_ESM.xlsx-Table_S2-Unnamed_120

Genes (12): CKLF, CNST, DACH1, DOCK5, GEMIN7, GGH, GNRH1, IFI6, KLHDC4, PGM5, PTAFR, SPARC
Column: 12967_2020_2502_MOESM1_ESM.xlsx-Table_S2-Unnamed_121

Genes (12): CLDN15, CNTN4, DAPK1, DOCK9, GET4, GINS1, GPR3, IGLL1, KLHDC8B, PLCXD3, PTPN21, SPOCK1
Column: 12967_2020_2502_MOESM1_ESM.xlsx-Table_S2-Unnamed_122

Genes (12): CLDN3, COBLL1, DCDC1, DPP8, GINS4, GIPC1, GSDMC, IKBKE, KRI1, PLIN1, RAB31, SPON1
Column: 12967_2020_2502_MOESM1_ESM.xlsx-Table_S2-Unnamed_123

Genes (12): CLDN4, CPD, DCTN4, DPY19L3, GMDS, GMPPA, GSTP1, IL23A, LHPP, PNMA2, RAB8B, ST6GAL2
Column: 12967_2020_2502_MOESM1_ESM.xlsx-Table_S2-Unnamed_124

Genes (11): CLDN7, CPEB1, DDAH1, DYNC1I2, GMNN, GNB2, GTF3C6, IL32, LIN37, PPFIA2, STMN2
Column: 12967_2020_2502_MOESM1_ESM.xlsx-Table_S2-Unnamed_125

Paper: PMC7465409 (part 1 of 3)
